Gene lists read by software from the paper's tables and supplementary files (Rummagene). Names were converted to human gene symbols, whatever the organism studied; row order is not kept.

Genes (59): CDC20, DDX60, CENPA, CENPE, SAMD9L, UBE2L6, CXCL10, CPAP, SMC2, ISG15, IRF7, HSBP1, RNF213, ECT2, CCNA2, TOP2A, IFIH1, PRC1, KIF20B, MYH10, TGFB2, NMI, KIF11, XAF1, CENPF, USP18, NUSAP1, GBP3, IL1B, TTK, CMPK2, LY6E, RSAD2, HMMR, IFI27, DDIT3, MX2, TRIM25, IFIT2, PLK1, IRF9, HERC6, AURKA, RTP4, CCNB2, TRIM5, EPSTI1, CHEK1, IFIT3, STMN1, LGALS3BP, TNFRSF12A, TPX2, BIRC5, TMEM140, IFI44, OASL, XPO1, TACC3
Column: aac.00420-24-s0003.docx-3-Gene

Paper: PMC11232385
